Paper: PMC8819920
Source: Rummagene, which extracts columns of genes from supplementary tables. Genes are given as human symbols even where the study used another organism, and not in the table's order.

Column: 13059_2022_2615_MOESM2_ESM.xls-TableS3-name
Caption: correction, we identified 74 genes with differential isoform usage (p-value < 0.01) (Additional file **2**)  Additional file 2. Supplemental tables 3-4. (XLS 169 kb)
Genes (599): ABI3, ABRACL, ABT1, ACAA1, ADIPOR1, ADISSP, ADRM1, AGTRAP, AIF1, AIP, AKR7A2, ALKBH7, ANAPC11, ANP32B, ANXA2, ANXA5, AP2M1, AP2S1, APEX1, APH1A, APRT, ARF1, ARF5, ARHGDIA, ARHGDIB, ARID5A, ARL6IP4, ARLN, ARPC1A, ARPC1B, ARPC2, ARPC4, ARRB2, ATF4, ATF6B, ATG16L2, ATG2A, ATP5F1A, ATP5F1B, ATP5F1D, ATP5F1E, ATP5MC3, ATP5MF, ATP5MG, ATP5MK, ATP5PB, ATP5PD, ATP5PF, ATP6V0B, ATP6V0C, ATP6V0D1, ATP6V1G1, ATRAID, AUP1, AURKAIP1, B2M, B3GAT3, BACC1, BAD, BAG1, BBLN, BCKDK, BCL7B, BIN1, BIN2, BLOC1S1, BRK1, BSG, BST2, C19orf53, C1QBP, C1orf162, CALM1, CALM3, CALR, CAMLG, CAPG, CAPZB, CARD16, CARD19, CCL3L3, CCND3, CCNI, CCS, CD37, CD44, CD48, CD52, CD63, CD74, CD82, CD83, CD99, CDC37, CDC42, CDKN1A, CDKN2D, CEBPB, CELF2, CFL1, CFP, CHCHD10, CHCHD2, CHLSN, CHMP2A, CHMP4B, CIB1, CIRBP, CLEC2B, CLIC1, CLTA, CLTB, CMTM3, CNBP, CNN2, CNPY3, COPE, CORO1A, CORO1B, COTL1, COX14, COX5A, COX5B, COX6A1, COX6B1, COX7A2, COX7A2L, COX7C, COX8A, COXFA4, CRIP1, CSK, CSNK2B, CSRNP1, CSTB, CTSD, CTSH, CTSS, CUTA, CYBA, CYC1, CYRIB, CYTIP, DAD1, DBI, DCTN2, DDX5, DEDD2, DHPS, DHRS4, DPP7, DUSP1, DUSP2, DUSP23, ECH1, EDF1, EEF1D, EEF1G, EFHD2, EIF1, EIF3I, EIF3K, EIF3L, EIF4A1, EIF4H, EIF5A, ELOB, EMP3, ENSA, ERGIC3, ERP29, ETFB, EVL, EZR, FAAP20, FAM174C, FAU, FBXW5, FCER1G, FCGRT, FERMT3, FHL3, FKBP1A, FKBP8, FLNA, FOS, FTH1, FTL, GABARAP, GABARAPL1, GABARAPL2, GAPDH, GDI2, GLIPR2, GLRX, GLTP, GMFG, GNA15, GNB2, GNG5, GPR183, GPSM3, GPX1, GPX4, GSDMD, GSTO1, GSTP1, GTF3A, GUK1, GYPC, GZMB, H2AZ1, H2AZ2, H3-3A, H3-3B, HCST, HERPUD1, HES4, HINT1, HLA-A, HLA-B, HLA-C, HLA-DMA, HLA-DPB1, HLA-DQA1, HLA-DQB1, HLA-DRB1, HLA-F, HM13, HMGA1, HMGN2, HNRNPA1, HNRNPC, HNRNPDL, HSD17B10, HSF1, ICAM3, ID2, ID3, IDH3B, IDH3G, IFI6, IFRD1, IFT20, IGBP1, IGFLR1, IMPDH2, IRF7, ISG15, ISG20, ITGB2, ITM2B, JAML, JPT1, JTB, KDELR2, KLF2, KLF6, KRT10, KXD1, LAMTOR1, LAMTOR4, LAMTOR5, LAPTM5, LDHA, LGALS3, LIMD2, LMNA, LRCH4, LSM7, LSP1, LTB, LY6E, MACROH2A1, MAF1, MAFF, MAN2B1, MAP2K3, MARCHF2, MCL1, MDH2, METTL9, MGST3, MICOS10, MICOS13, MIEN1, MPG, MPST, MRPL11, MRPL14, MRPL54, MRPL55, MTCH1, MYL12B, MYL6, MZT2B, NACA, NAPRT, NBDY, NDUFA1, NDUFA10, NDUFA11, NDUFA13, NDUFA2, NDUFA6, NDUFB10, NDUFB11, NDUFB2, NDUFB4, NDUFB8, NDUFB9, NDUFS5, NDUFS6, NDUFS7, NDUFS8, NDUFV1, NDUFV2, NEDD8, NENF, NFAT5, NFKBIE, NHP2, NINJ1, NKG7, NME2, NONO, NOTCH2NLB, NPC2, NPM1, NR4A3, NUCB1, NXT1, OAZ1, OSER1, OSM, OSTC, OXA1L, P4HB, PARK7, PAXX, PCBP2, PCIF1, PDLIM2, PFDN2, PFDN5, PFN1, PGAM1, PGD, PIM3, PIN1, PKM, PLAAT4, PLIN2, POLD4, POLR1D, PPA1, PPDPF, PPIB, PPP1CA, PPP1R15A, PPP1R18, PPT1, PQBP1, PRDX2, PRDX5, PRDX6, PRELID1, PRKCSH, PSAP, PSMA1, PSMA2, PSMB3, PSMB7, PSMB9, PSMD4, PSMD8, PSME2, PSMG2, PSTPIP1, PTMA, PTPMT1, PTRHD1, PYCARD, QTRT1, RAB24, RAB5C, RAB5IF, RABAC1, RACK1, RALY, RAN, RBIS, RBM39, RBM8A, RELB, REX1BD, RGS1, RGS19, RHOA, RHOC, RHOF, RILPL2, RNASEK, RNASET2, RNF130, RNF166, RNF7, RNH1, RNPS1, RPL10, RPL10A, RPL11, RPL12, RPL13, RPL13A, RPL14, RPL15, RPL17, RPL18A, RPL22, RPL22L1, RPL27, RPL28, RPL3, RPL30, RPL31, RPL32, RPL35A, RPL36A, RPL38, RPL41, RPL5, RPL6, RPL8, RPLP0, RPLP1, RPS12, RPS15, RPS16, RPS17, RPS19BP1, RPS2, RPS21, RPS23, RPS24, RPS27, RPS27A, RPS28, RPS29, RPS3A, RPS5, RPS6, RPS6KB2, RPS9, RRP12, RSL1D1, RSL24D1, RTRAF, S100A10, S100A6, SAP18, SAT1, SAT2, SDHB, SEC11A, SEC61B, SEC61G, SELENOH, SERF2, SERP1, SERTAD1, SERTAD3, SF1, SF3B6, SFT2D1, SGTA, SH3BGRL3, SH3TC1, SIVA1, SKP1, SLC25A3, SLC25A33, SLC25A39, SLC25A6, SMDT1, SMIM26, SNRNP70, SNRPB, SNRPD2, SNRPE, SNRPF, SNRPN, SNU13, SNX3, SOD1, SOD2, SPCS1, SQSTM1, SRGN, SRP14, SRRM2, SRSF2, SRSF3, SRSF5, SRSF7, SRSF9, SSBP1, SSNA1, SSR2, SSR3, ST13, STOML2, STUB1, STX10, STX11, STXBP2, SUB1, SUMO2, SUPT4H1, SYF2, TADA3, TAPBP, TBCB, TCF25, TIMM13, TIMM17B, TIMP1, TKT, TLE5, TMA7, TMEM134, TMEM147, TMEM160, TMEM179B, TMEM219, TMEM230, TMEM256, TMEM258, TMSB10, TNFRSF14, TOM1, TOMM20, TOMM22, TOMM6, TOR3A, TPI1, TPM3, TPT1, TRABD, TRAF4, TRAPPC1, TRAPPC2L, TRAPPC5, TSC22D3, TSPO, TSSC4, TUBA1A, TUBA1C, TUBA4A, TUBB, TUBB4B, TUFM, TWF2, TXN, TYMP, TYROBP, UBB, UBE2D2, UBE2D3, UBE2I, UBE2S, UBXN1, UCP2, UFC1, UNC119, UPP1, UQCR10, UQCR11, UQCRB, UQCRFS1, UQCRH, UQCRQ, VAMP2, VAMP5, VAMP8, VASP, VDAC1, VDAC2, VPS28, VPS51, VSIR, YBX1, YPEL5, ZDHHC24, ZFAND5, ZNF524, ZNF581, ZNF593, ZNF688
